Gene lists read by software from the paper's tables and supplementary files (Rummagene). Names were converted to human gene symbols, whatever the organism studied; row order is not kept.

Genes (37): AHNAK APOBEC1 CAND2 CILP2 COL2A1 DOP1A ERAP2 EXO1 GLI3 HAL JAKMIP3 LILRA4 LIMA1 LOXL2 LRP2BP MPP3 MROH9 NBEAL2 NLRC3 OLFML2B OR4K1 PLEKHN1 RAI1 RSAD1 SLC4A5 SPATC1 STARD9 THSD7B TUBB1 UNC13A URB1 USP4 USP42 UTRN VWA3B ZFYVE26 ZNF600
Column: biomolecules-13-00236.nxml--Unnamed_0
Caption: in the Methods section. Although no gene reached the genome-wide significance level of association (**Table 2**)  Genes obtaining nominal p-value < 0.05 in GCAGENESZFYVE26THSD7BSPATC1IGHG1EXO1JAKMIP3AHNAKPLEKHN1NBEAL2USP42OR4K1STARD9UNC13AOLFML2BMROH9SLC4A5VWA3BCAND2USP4LRP2BPERAP2DOPEY1GLI3TRBV6-7LOXL2APOBEC1COL2A1LIMA1HALRAI1MPP3RSAD1CILP2ZNF600LILRA4TUBB1UTRNNLRC3URB1

Paper: PMC9953608
